Paper: PMC6553722
Gene lists read by software from the paper's tables and supplementary files (Rummagene). Names were converted to human gene symbols, whatever the organism studied; row order is not kept.

Column: pone.0216658.s002.docx-11-Unnamed_0
Caption: process the data and carry out the analysis was R version 3.2.5 for Windows. (**S1**)  Minimal data set.(DOCX)  Click here for additional data file
Genes (6): UBA7, DIO3, MAB21L3, DIO2, CENPX, ACKR2
